Paper: PMC4365930
Source: Rummagene, which extracts columns of genes from supplementary tables. Genes are given as human symbols even where the study used another organism, and not in the table's order.

Column: v1.xml-Table_1-Gene
Genes (6): CALR, CSF3R, EPOR, JAK2, MPL, TPO
